Paper: PMC11764775
Source: Rummagene, which extracts columns of genes from supplementary tables. Genes are given as human symbols even where the study used another organism, and not in the table's order.

Column: genes-16-00022.nxml-Table_1-Gene
Genes (18): ADCY3, ADRA2A, BDNF, CDKAL1, CHRM1, CHRM4, CRP, FTO, GHRL, GIPR, HTR3A, LEPR, LPL, NPY2R, SEC16B, SIRT1, TNFRSF1B, ZBTB42
